Paper: PMC9886283 (part 188 of 238)
Gene lists read by software from the paper's tables and supplementary files (Rummagene). Names were converted to human gene symbols, whatever the organism studied; row order is not kept.

Column: Table1.XLSX-target_module_dn_symbol-Unnamed_145
Caption: Click here for additional data file
Genes (2450): A2M AACS AAK1 AARSD1 AASDHPPT AASS AATF ABCA8 ABCC3 ABCC4 ABCC8 ABCD1 ABCE1 ABCF2 ABCF3 ABHD10 ABHD11 ABHD5 ABL1 ACACA ACAT2 ACBD3 ACBD4 ACKR3 ACKR4 ACLY ACOT9 ACSF2 ACTB ACTG2 ACTN1 ACTR10 ACTR1B ACTR2 ACTR3 ADA ADA2 ADAM11 ADAM19 ADAM23 ADAM9 ADAMTS6 ADAMTSL2 ADAP2 ADARB2 ADCY3 ADGRB1 ADGRL4 ADH5 ADNP2 ADRA2C ADSL ADTRP AFDN AFG3L2 AFTPH AGAP2 AGBL5 AGO4 AGPS AHCY AHCYL2 AIDA AIF1 AIMP1 AIMP2 AIP AJAP1 AK1 AKAP5 AKAP7 AKIP1 AKIRIN1 AKR1B10 AKR1C1 AKR7A3 ALDH18A1 ALDH1A1 ALDH9A1 ALG3 ALG6 ALMS1 ALOXE3 AMD1 AMOT AMPD3 AMZ2 ANAPC1 ANAPC5 ANG ANGPT2 ANK1 ANKMY1 ANKRD1 ANKRD28 ANKRD36 ANKRD46 ANP32B ANP32E ANXA3 ANXA4 ANXA7 AP1G2 AP1M2 AP2M1 AP3B2 AP3D1 AP3S1 AP4E1 AP4S1 AP5S1 AP5Z1 APBB1IP APEH APEX1 APH1B APOBR APOO APP APRT ARC ARF1 ARF3 ARF4 ARFIP2 ARHGAP1 ARHGAP10 ARHGAP19 ARHGAP29 ARHGAP33 ARHGDIA ARHGEF10 ARHGEF12 ARHGEF15 ARHGEF2 ARHGEF26 ARHGEF28 ARHGEF3 ARHGEF7 ARHGEF9 ARID4B ARL1 ARL2 ARL2BP ARL5A ARL6IP1 ARL6IP4 ARMCX6 ARPC2 ARPC4 ARPC5L ARRB1 ARSA ASB13 ASB6 ASF1B ASGR1 ASPH ASTN1 ASXL1 ATAD3A ATF1 ATF2 ATF4 ATF7IP ATG13 ATG3 ATG4B ATMIN ATOSB ATOX1 ATP10B ATP1B3 ATP2B1 ATP2B3 ATP2C1 ATP5F1A ATP5F1D ATP5F1E ATP5IF1 ATP5MC1 ATP5MC2 ATP5MF ATP5MG ATP6V0B ATP6V0E1 ATP6V0E2 ATP6V1D ATP6V1E1 ATP6V1G1 ATR AUH AURKA AURKAIP1 B2M B3GALT2 B3GNT2 B4GALT3 B4GAT1 BABAM1 BABAM2 BAG1 BAG3 BAG5 BAIAP3 BAP1 BARD1 BAZ1A BCAT2 BCL10 BCL2L2 BCL7B BDNF BECN1 BFSP1 BGN BICD2 BID BIN1 BIN3 BIRC5 BLCAP BLK BLM BLTP2 BLVRA BMI1 BNC1 BNIP3 BNIP3L BRAP BRD3 BRD4 BRD8 BRD9 BRIX1 BRSK2 BST1 BST2 BTBD1 BTBD2 BTF3 BTN2A1 BTN3A3 BUB1 BUB1B BUB3 BUD31 C10orf95 C11orf58 C11orf68 C1GALT1 C21orf91 C2CD3 C2CD5 C2orf68 C2orf72 C4BPA C8orf33 C9orf78 CA14 CA2 CACFD1 CACNA1C CACNA1I CACNA2D1 CACNB1 CACNG4 CAD CALM3 CAMK1D CAMKV CAMSAP2 CAMTA2 CANT1 CAP1 CAPN10 CAPN11 CAPN2 CAPZA2 CAPZB CARHSP1 CARM1 CASK CASP10 CASP5 CASQ2 CAST CASZ1 CAV1 CBFB CBR1 CBX5 CCDC121 CCDC57 CCDC88A CCL13 CCL8 CCNA1 CCNA2 CCNB2 CCND3 CCNF CCNG1 CCNH CCR1 CCR4 CCR5 CCRL2 CCT2 CCT4 CCT6A CCT6B CCT7 CCT8 CD151 CD164 CD1A CD302 CD320 CD40 CD44 CD5 CD59 CD68 CD79A CD83 CD84 CDA CDC123 CDC14B CDC20 CDC25B CDC37 CDC42EP4 CDC6 CDCA4 CDCA8 CDH2 CDH9 CDIP1 CDK1 CDK11A CDK2AP1 CDK2AP2 CDK4 CDK7 CDKL2 CDKN1B CDR2L CDS2 CDT1 CDV3 CEBPB CELF3 CELSR1 CEND1 CENPA CENPB CENPC CENPF CENPI CENPN CENPQ CEP112 CEP250 CEP43 CEP57 CERK CETN3 CFAP69 CFDP1 CGGBP1 CGRRF1 CH25H CHAC1 CHD1 CHD7 CHERP CHI3L2 CHM CHMP2A CHMP3 CHMP4A CHMP7 CHRD CHST11 CHST3 CHUK CIB1 CIB2 CIRBP CIT CKAP2 CKAP5 CLASRP CLBA1 CLCA2 CLCN6 CLCN7 CLDN5 CLEC4A CLGN CLIC1 CLIC4 CLINT1 CLIP3 CLK4 CLN6 CLN8 CLPB CLPTM1 CLTCL1 CNGA1 CNIH4 CNKSR1 CNOT9 CNTNAP2 COA1 COA3 COG4 COL18A1 COL4A5 COL5A3 COL9A1 COL9A2 COLGALT2 COMMD4 COMP COPG1 COPS3 COPZ1 COQ4 COQ7 CORO1C COX10 COX11 COX15 COX16 COX17 COX5A COX5B COX6B1 COX8A COXFA4 CPA4 CPE CPED1 CPNE6 CPSF7 CRABP1 CRABP2 CRAT CRHBP CROCC CRTAP CRYBG3 CRYZ CRYZL1 CS CSAD CSE1L CSF1R CSGALNACT1 CSK CSNK1A1 CSRNP3 CSRP1 CSTF1 CSTF2T CTDNEP1 CTDSPL CTNND1 CTNS CTPS2 CTR9 CTRL CTSF CTSL CTSZ CUEDC2 CUL4B CUL5 CUTA CWC25 CXCL10 CXCR3 CXCR6 CYB5B CYBA CYC1 CYCS CYFIP2 CYLD CYP11A1 CYP2E1 CYP39A1 CZIB DAG1 DALRD3 DAP DAZAP2 DBF4 DBI DBNDD1 DBT DCAF10 DCAF16 DCAF6 DCHS1 DCK DCLK2 DCLRE1B DCPS DCTN3 DCX DDB1 DDB2 DDIT3 DDX1 DDX10 DDX17 DDX18 DDX23 DDX31 DDX46 DDX50 DDX52 DEK DELE1 DENND1B DENND2A DENND4B DENND5B DENR DERA DERL2 DFFA DGAT1 DGCR2 DGKD DGKQ DGUOK DHCR24 DHRS7B DHX15 DHX58 DIO1 DIPK2B DKK2 DLD DLGAP4 DLGAP5 DMAC2 DMPK DMXL2 DNAAF5 DNAH6 DNAI7 DNAJA3 DNAJB6 DNAJB9 DNAJC10 DNAJC28 DNAJC9 DNM3 DNMT3A DNTTIP2 DOC2A DOCK1 DOCK3 DOCK9 DOLK DPEP2 DPH2 DPP4 DPP6 DPYSL2 DPYSL4 DRC11 DRG1 DRICH1 DSN1 DST DTWD1 DTYMK DUS1L DUS4L DUSP11 DUSP12 DUSP14 DUSP4 DUT DVL1 DYNC1LI1 DYNC1LI2 DYNC2I1 DYNLL1 DYNLRB1 DYRK1B E2F3 EBI3 EBNA1BP2 ECD ECHS1 ECI2 ECPAS ECSIT EDF1 EDNRA EEA1 EED EEF1A2 EEF1B2 EEF1D EEF1E1 EEIG1 EFHC1 EFS EGFL6 EHBP1 EIF1 EIF2B2 EIF2S2 EIF3B EIF3H EIF3I EIF3J EIF4B EIF4EBP1 EIF4EBP2 ELAVL1 ELAVL4 ELF1 ELK1 ELK3 ELK4 ELL2 ELMO2 ELOVL4 ELOVL5 ELOVL6 ELP5 EMC3 EMC7 EMC8 EMCN EML1 EML3 EN1 ENDOG ENGASE ENO1 ENTREP1 ENTREP2 EOGT EP400 EPB41L1 EPB41L3 EPB41L4A EPHA5 EPHB2 EPOR EPRS1 EPS15 EPS15L1 EPS8 EPS8L1 ERBB2 ERBIN ERC1 ERCC6L ERF ERH ERICH1 ERLIN1 ERMAP ERN1 ERO1A ERO1B ERP29 ESR2 ETFB ETNK2 EXO1 EXOC7 EXOSC7 EXOSC8 EXOSC9 EXPH5 EXT1 EXTL1 EYA1 EYA4 EZH1 FADD FAM111A FAM184A FAM50A FANCA FANCI FARP1 FARSA FASTKD2 FBL FBN2 FBXL18 FBXL2 FBXO21 FBXO42 FBXO46 FBXO5 FBXO7 FCGR2B FCRL2 FDFT1 FDX1 FEN1 FEZ1 FGD2 FGF5 FGF9 FHL2 FHOD3 FIBP FICD FIS1 FKBP1A FKBP3 FKBP4 FKBP8 FLOT2 FLRT1 FLVCR2 FMO5 FN1 FNDC3A FNDC4 FOLR3 FOXC1 FOXC2 FOXJ3 FOXL2 FOXM1 FOXN1 FOXO3 FPR3 FRMPD4 FUS FUT3 FXYD6 FXYD7 FZD1 FZD2 G0S2 G3BP1 G3BP2 G6PD GAA GAB2 GABRE GAD2 GADD45GIP1 GAK GAL GALNT14 GALNT2 GANAB GAS6 GCA GCKR GCLM GDAP1 GDAP2 GDF15 GDI1 GDI2 GEMIN2 GEMIN6 GET1 GFOD1 GFOD2 GFRA2 GGNBP2 GID8 GIMAP5 GIN1 GINS1 GIT2 GJA1 GLA GLB1 GLDC GLS2 GMPR GMPR2 GMPS GNA12 GNAI3 GNAS GNB1 GNE GNG12 GNG13 GNG5 GNL2 GNL3 GNL3L GNRH1 GNS GOLGA3 GOLGA7 GOT2 GPATCH2L GPBP1L1 GPC4 GPLD1 GPN1 GPN3 GPNMB GPR107 GPR143 GPR161 GPR162 GPR171 GPR3 GPR4 GPR63 GPRASP1 GPRASP3 GPRC5A GPX4 GRAMD1B GRAP GRB14 GRB7 GREM2 GRHL2 GRIA3 GRIK1 GRIK4 GRIN1 GRIN2C GRK4 GRK5 GRM1 GRPEL1 GSDMB GSDMD GSPT2 GSS GSTA4 GSTZ1 GTF2E1 GTF2H4 GTF3C3 GTPBP8 GTSE1 GUSB GZMA GZMM H1-2 H1-3 H2AX H2AZ1 H2BC12 H2BC21 H6PD HACD2 HACD3 HADH HAPLN1 HAPLN2 HARS2 HAT1 HAUS4 HAUS6 HBP1 HDAC1 HDAC2 HDAC3 HDAC4 HDDC2 HEMK2 HERC4 HERPUD1 HES2 HIF3A HIP1 HIPK3 HJURP HK1 HLA-C HLA-DOB HMBS HMG20B HMGB2 HMGCR HMGCS1 HMGN3 HMGXB4 HNRNPA1 HNRNPD HNRNPDL HNRNPF HOXA10 HOXA5 HOXB7 HOXC11 HOXD11 HPCA HPN HPS1 HPS4 HPSE HPSE2 HSBP1 HSD11B2 HSD17B10 HSD17B3 HSDL2 HSF2 HSF4 HSP90AA1 HSPA14 HSPA6 HSPA8 HSPB1 HSPB3 HSPBP1 HSPD1 HSPE1 HYAL4 IARS2 IBTK ICAM3 ICAM5 ICE2 ICMT IDI1 IDUA IER2 IER3 IFNAR1 IFRD2 IFT122 IFT27 IGF1R IGF2R IGSF1 IGSF3 IL10 IL10RA IL11RA IL18R1 IL1A IL1RN IL22RA1 IL2RA IL32 IL33 IMMT IMP3 IMPA1 IMPA2 IMPDH1 INAVA INHBB INKA2 INPP5B INPP5J INPP5K INSM1 INTS12 INTS14 INTS5 INTS9 IPO5 IPO7 IQCE IRAG2 IRAK4 IRF2 IRF8 IRF9 ISOC1 ITCH ITGAM ITGB5 ITGB6 ITGB7 ITGBL1 ITPA ITPK1 ITPKB ITPR2 ITPRID2 ITSN2 JADE1 JAG2 JPH2 JPT1 JTB KALRN KANK2 KANSL2 KARS1 KAT2A KAT6A KAZN KBTBD11 KBTBD4 KCNC4 KCNH6 KCNJ3 KCNJ6 KCNK12 KCNK2 KCNMB1 KCNN3 KCNN4 KCNQ2 KCTD12 KCTD17 KCTD20 KCTD9 KDELR2 KDM2A KDM3A KDM5A KDM6A KDR KEAP1 KHDRBS1 KHDRBS3 KIAA0232 KIAA0319 KIF11 KIF14 KIF15 KIF17 KIF18A KIF1B KIF1C KIF20A KIF5B KIRREL1 KLF11 KLF3 KLF7 KLHDC2 KLHL22 KLHL26 KLHL29 KLHL3 KLK12 KLRC3 KLRG1 KNL1 KPNA2 KRIT1 KRT10 KRT23 KRT32 KRT7 KRT76 KRT9 KTN1 L3MBTL1 LAMA2 LAMP5 LAP3 LARP1 LARP4 LARS1 LARS2 LASP1 LBP LBR LCK LCOR LDB3 LDHB LFNG LGALS3BP LGALS9 LGMN LHCGR LHPP LILRA5 LIMK2 LIMS1 LIN7A LIN7C LMAN2 LMBR1L LMCD1 LMNB1 LMNB2 LMTK2 LOX LPCAT3 LPXN LRBA LRCH3 LRIF1 LRIG2 LRP10 LRP12 LRRC2 LRRC32 LRRC41 LRRC59 LRRN3 LSM2 LSM3 LSM4 LSM5 LSM6 LSM7 LSM8 LTBP3 LTN1 LY9 LYPLA1 LYRM4 MACF1 MAD2L1 MAFG MAGI2 MAK MAN1A2 MAN1B1 MAN2B1 MAN2B2 MAOB MAP2K3 MAP3K1 MAP3K13 MAP3K4 MAP3K6 MAP4 MAPK6 MAPKAP1 MAPRE3 MARCKSL1 MAST1 MAST2 MATR3 MBOAT7 MCM2 MCM3 MCM5 MCPH1 MCTS1 MCUR1 MDM2 ME3 MECR MED12 MED14 MED17 MED22 MED27 MED6 MED9 MEGF6 MEGF8 MELK MEPCE MET METTL1 METTL2B METTL4 MFAP1 MFF MGAT2 MGAT3 MICALL1 MICALL2 MICU2 MID1IP1 MIF MILR1 MISP MKI67 MKRN2 MLF1 MLF2 MLH3 MLX MMP2 MMP28 MMP3 MN1 MNX1 MOB3B MOBP MOCS1 MOG MORF4L1 MOSPD1 MPC2 MPG MPHOSPH6 MPI MPP2 MPRIP MPST MRM1 MRM2 MRNIP MROH7 MRPL12 MRPL16 MRPL17 MRPL23 MRPL42 MRPL49 MRPL58 MRPL9 MRPS11 MRPS12 MRPS15 MRPS18A MRPS2 MRPS30 MRPS33 MRPS34 MRPS35 MRPS7 MRTFB MRTO4 MS4A6A MSANTD2 MSL1 MST1 MST1R MSX1 MT1E MT1X MTCL1 MTFR1 MTHFD1 MTHFD2 MTIF2 MTMR11 MTMR14 MTNAP1 MTPAP MTREX MTRR MVK MX1 MXRA5 MXRA8 MYC MYDGF MYH7B MYL12A MYL6B MYO10 MYO15B MYO1C MYO1D MYO5A MYO6 MYOZ2 MZT2A N4BP1 N4BP3 NAA15 NAALADL1 NABP1 NACA NACAD NAE1 NALF1 NAP1L4 NAPG NARS1 NBAS NBEA NBPF10 NCAPG NCAPG2 NCBP1 NCF2 NCF4 NCOR2 NCS1 NDC1 NDST3 NDUFA10 NDUFA5 NDUFA6 NDUFAF3 NDUFB3 NDUFB8 NDUFS1 NDUFS6 NDUFV1 NEB NECAP1 NECTIN3 NEDD9 NEK1 NEK11 NEK2 NELFB NEMP1 NENF NEO1 NET1 NEU3 NEURL1 NEUROD2 NFATC4 NFIL3 NFU1 NFX1 NGDN NGRN NHERF2 NHLH1 NHLH2 NHP2 NIBAN1 NID2 NIPA2 NIPSNAP1 NISCH NIT1 NIT2 NLE1 NMB NME4 NME7 NMI NMT1 NNT NOAZFP NOC3L NOL11 NOL8 NOL9 NOLC1 NOP56 NOSIP NOVA2 NOX4 NPC1 NPEPPS NPIPA1 NPLOC4 NPM1 NPR1 NPRL2 NPTX2 NR0B2 NR1H3 NR2F6 NRBF2 NRDC NRDE2 NRF1 NRIP1 NRIP2 NRL NRSN2 NRXN1 NSD2 NSMF NT5M NTAN1 NTF3 NTM NUDCD3 NUDT1 NUDT2 NUMB NUP188 NUP205 NUP37 NUP43 NUP54 NUP62 NUP85 NUSAP1 NVL NXF1 NXF3 NXPH4 OARD1 OAT OAZ2 OCA2 OCEL1 ODR4 OGDHL OGFOD1 OGT OLA1 OLFML2B OMD OPN3 OR10H3 OR12D3 ORC3 ORC6 OSER1 OSGIN1 OSGIN2 OSR2 OTUB2 OTUD3 OVOL1 OXA1L OXCT1 OXSR1 P2RX1 P2RY1 P2RY14 P4HA1 P4HA2 P4HB PA2G4 PABPC1 PABPC4 PACC1 PAFAH1B3 PAICS PAK4 PALMD PAPPA PAPSS1 PAQR3 PARG PARP1 PARP2 PARP3 PARP4 PARVB PAWR PAX3 PAXIP1 PBK PBX3 PBXIP1 PCBD1 PCBP4 PCCB PCDH12 PCDH17 PCDHB6 PCGF2 PCGF3 PCK2 PCLAF PCLO PCM1 PCNX2 PCSK1N PCYT1A PCYT1B PDE1C PDE6B PDE9A PDHA1 PDHB PDHX PDIA3 PDLIM2 PDLIM4 PDZD7 PEA15 PEBP1 PEF1 PEG10 PEX16 PEX3 PFDN2 PFDN4 PFKL PGAM1 PGAP2 PGBD5 PGD PGLS PGM1 PGPEP1 PGRMC1 PHACTR4 PHB1 PHB2 PHGDH PHIP PHLDA3 PHLPP1 PHYHIP PIAS4 PIGT PIK3C2B PIK3C3 PIK3R4 PIN1 PINK1 PIP4K2B PITRM1 PKD1 PKD2 PKM PKP4 PLA2G15 PLA2G4A PLA2R1 PLAUR PLCD1 PLCG1 PLCL1 PLD2 PLEKHA4 PLEKHA5 PLEKHA6 PLEKHG6 PLEKHM1 PLIN2 PLK1 PLOD2 PLPBP PLPP3 PLPPR1 PLXNA2 PLXNB3 PMEL PMF1 PML PMM2 PMPCB PMS1 PMVK PNKP PNO1 PNOC PNP PODXL2 POLA2 POLB POLE2 POLE3 POLR2B POLR2D POLR2H POLR2I POLR2K POLR2L POLR3C POMGNT1 POP4 POP5 PORCN POU2F2 POU3F1 POU3F3 PPAT PPFIA4 PPFIBP1 PPIA PPIE PPIF PPIH PPL PPM1D PPM1H PPOX PPP1CA PPP1CB PPP1CC PPP1R13L PPP1R16B PPP2R1A PPP2R2A PPP2R3C PPP2R5A PPP2R5E PPP3CC PPP4C PPP6R3 PPT2 PRAF2 PRC1 PRDM10 PRDM13 PRELID3A PREP PRG4 PRKAA1 PRKACB PRKAG2 PRKCG PRKD3 PRKG1 PRKX PRLR PRMT3 PRMT7 PRORP PRPF39 PRPF4 PRPH2 PRPS2 PRPSAP1 PRR7 PRRC2B PRRG2 PRSS23 PRSS3 PRUNE1 PRUNE2 PSMA4 PSMB4 PSMB5 PSMB8 PSMC4 PSMC6 PSMD12 PSMD3 PSMD7 PSMD8 PSME1 PSME2 PSME3 PSME3IP1 PSMG2 PTAFR PTBP3 PTDSS1 PTER PTGDS PTGER2 PTGES2 PTGES3 PTGS1 PTK2B PTMA PTOV1 PTPN12 PTPRF PTPRH PTPRK PTRH2 PTS PTTG1 PUF60 PUM1 PUM3 PUS7 PVR PWP1 PWP2 PXMP2 PXN PYCR1 PYCR3 QDPR QTRT1 R3HCC1 R3HCC1L R3HDM1 RAB11A RAB15 RAB23 RAB28 RAB33B RAB3D RAB5A RAB5IF RAB8B RACGAP1 RACK1 RAD1 RAD51AP1 RAD51B RAD52 RAD9A RAE1 RAI2 RALGAPA1 RAMP1 RAMP2 RANBP1 RANBP10 RAPGEF4 RARB RASA3 RASAL1 RASL11B RASSF4 RASSF8 RB1CC1 RBBP7 RBFOX2 RBM14 RBM15B RBM34 RBM41 RBM42 RBM4B RBMS1 RBMX RCAN2 RCAN3 RCC1L RCHY1 RCN2 RCN3 RDH5 RECQL5 REEP4 REEP5 RELA RELN RENBP RER1 RETREG1 RETREG2 RETREG3 REXO2 RFC2 RFC3 RFTN1 RFX3 RFX5 RFXAP RGCC RGL2 RGP1 RGS16 RGS19 RGS7 RHEB RHOA RHOB RHOT2 RIC3 RIDA RIF1 RIMS3 RIT1 RMDN1 RMI1 RNASEH2A RNF115 RNF187 RNF208 RNF220 RNF25 RNF7 RNFT2 RNPS1 ROBO3 ROM1 RPA1 RPA2 RPAP3 RPIA RPL12 RPL13A RPL17 RPL23A RPL27 RPL27A RPL30 RPL32 RPL35 RPL35A RPL36 RPL37 RPL37A RPL38 RPL8 RPLP1 RPN2 RPP30 RPP38 RPP40 RPRD1A RPS14 RPS15A RPS27 RPS27L RPS29 RPS3A RPS4Y1 RPS8 RPSA RPUSD2 RRAD RRBP1 RRM2 RRP1B RRP7A RSAD1 RSPH14 RSU1 RTCB RTN2 RTRAF RUFY1 RUNDC3B RUNX3 RUVBL1 RUVBL2 RWDD2B RXYLT1 S100A13 S100A4 S100A5 S100A6 S100A8 S100B S100P S1PR4 SAC3D1 SACM1L SACS SAE1 SAFB SAMD4B SAMM50 SAP30L SAR1A SARAF SARDH SASH3 SAYSD1 SBNO2 SBSPON SCAF11 SCAF8 SCAMP5 SCAND1 SCARB1 SCARF1 SCD SCFD1 SCGB1D2 SCN1B SCN3B SCN4A SCN8A SCNM1 SCYL2 SDF2 SDHAF1 SDHB SDHC SDS SEC13 SEC14L5 SEC16A SEC24A SELENOT SELPLG SEMA4D SENP3 SERGEF SERPINB6 SERTAD3 SETD3 SETD5 SEZ6L SF3A1 SF3A3 SF3B1 SF3B5 SFMBT1 SFPQ SGCB SGF29 SH3BGR SH3GL2 SH3GLB1 SHB SHC1 SHFL SHISAL1 SHLD2 SHMT2 SHQ1 SIGIRR SIGLEC7 SIK3 SIRT2 SIRT4 SKP2 SLAMF1 SLC10A3 SLC11A1 SLC12A7 SLC14A1 SLC14A2 SLC15A1 SLC19A2 SLC22A17 SLC22A5 SLC24A2 SLC25A1 SLC25A13 SLC25A14 SLC25A15 SLC25A17 SLC25A28 SLC25A36 SLC25A4 SLC25A6 SLC27A3 SLC27A5 SLC28A3 SLC2A10 SLC2A11 SLC2A4RG SLC2A6 SLC30A9 SLC31A2 SLC33A1 SLC35A5 SLC35B1 SLC35E1 SLC35E2B SLC37A4 SLC38A2 SLC38A7 SLC39A6 SLC3A2 SLC41A3 SLC47A1 SLC49A3 SLC4A3 SLC52A1 SLC52A2 SLC5A1 SLC68A1 SLC6A13 SLC6A9 SLC7A1 SLC7A5 SLC8A1 SLC9A7 SLFN12 SLIRP SLITRK2 SLK SMAD2 SMAD5 SMARCA4 SMARCB1 SMARCC1 SMARCE1 SMC2 SMC4 SMCHD1 SMO SMS SMTN SMURF2 SMYD3 SMYD5 SNAI2 SNAP29 SNAP91 SNAPC1 SNCG SNF8 SNPH SNRK SNRNP25 SNRNP70 SNRPA SNRPA1 SNRPE SNRPF SNRPG SNTB1 SNUPN SNW1 SNX17 SNX27 SNX3 SNX6 SOAT1 SOD2 SON SORL1 SOS1 SOX12 SOX15 SOX17 SOX4 SOX9 SP1 SP4 SPAG5 SPAG7 SPAG9 SPATS2L SPC25 SPCS1 SPDL1 SPG21 SPIDR SPON2 SPOP SPOUT1 SPR SPRED2 SPTAN1 SPTB SPTBN5 SPTLC1 SRCAP SREK1 SRGN SRM SRP72 SRPK1 SRPRB SRRT SRSF3 SRSF5 SRSF7 SS18L1 SSBP1 SSR1 SSR2 ST3GAL1 ST6GAL1 ST7 STAC STAG2 STAM2 STAMBP STARD7 STAT1 STAU1 STC1 STIMATE STK10 STK39 STMN3 STON1 STUB1 STUM STX2 STX4 STXBP1 STXBP6 SUGP1 SULT1B1 SUOX SUPT16H SUPV3L1 SUSD4 SUV39H2 SYMPK SYNC SYNDIG1 SYNGR1 SYP SYPL1 SZRD1 SZT2 TAB2 TACC3 TAF12 TAF1A TAF4 TAF4B TARS1 TARS2 TAS2R16 TASOR2 TASP1 TATDN2 TAX1BP3 TBC1D16 TBC1D30 TBC1D4 TBCA TBCB TBCE TBL1X TBL1XR1 TBL2 TBP TBPL1 TBR1 TBX19 TBX21 TBX6 TCEAL2 TCEAL4 TCERG1 TCF3 TCF4 TCF7L1 TCFL5 TCIRG1 TCN1 TCP1 TDP1 TDRKH TECPR2 TECR TEF TENM3 TENT4A TES TEX264 TFAP4 TFB2M TFDP1 TFEC TFPI2 TFR2 TGM2 TGS1 THADA THAP10 THBS4 THNSL1 THOC2 THOC6 THOC7 TIMCC TIMELESS TIMM10 TIMM13 TIMM17B TIMM9 TIPIN TJP1 TJP2 TJP3 TLE1 TLK1 TLK2 TLN2 TLR1 TLR7 TM7SF2 TM9SF2 TM9SF3 TMCO1 TMED1 TMED10 TMED2 TMEM109 TMEM11 TMEM123 TMEM126B TMEM131L TMEM135 TMEM144 TMEM14B TMEM158 TMEM176A TMEM176B TMEM214 TMEM243 TMEM258 TMEM259 TMEM33 TMEM38B TMEM53 TMEM59L TMEM80 TMEM97 TMEM9B TMOD3 TMPO TMUB2 TMX1 TNFAIP6 TNFAIP8 TNFRSF10B TNFRSF14 TNFSF14 TNFSF15 TNFSF9 TNMD TNNI3 TOB2 TOM1L1 TOMM20 TOMM34 TOMM40 TOP2A TOP2B TOP6BL TOR1A TOX TOX4 TP53AIP1 TPD52L1 TPD52L2 TPI1 TPM1 TPMT TPPP TPRKB TPST2 TPX2 TRA2B TRAF2 TRAF4 TRAK2 TRAM1 TRAP1 TRAPPC3 TRAPPC4 TRAPPC6A TRAT1 TRDMT1 TREM2 TRHDE TRIAP1 TRIB2 TRIB3 TRIM15 TRIM28 TRIM3 TRIM32 TRIM44 TRIM45 TRIM46 TRIM62 TRIP11 TRIP13 TRMT2A TRNAU1AP TRPC4 TRPM2 TRPV4 TSEN34 TSHZ2 TSLIG3A TSPAN12 TSPAN14 TSPAN2 TSPAN3 TSPAN4 TSPAN6 TSPO TSR1 TSR2 TTBK2 TTC4 TTK TTLL3 TTPAL TUBA1A TUBA4A TUBB TUBB3 TUBB4B TUBG1 TUBGCP3 TUFM TUFT1 TUG1 TUT4 TUT7 TWF2 TXLNA TXN TXN2 TXNRD1 TYMS TYW1 U2AF1 U2SURP UAP1 UBA52 UBAP2 UBAP2L UBE2A UBE2C UBE2D2 UBE2D3 UBE2E1 UBE2O UBE2S UBE2V2 UBE2Z UBE3B UBE3C UBFD1 UBIAD1 UBL4A UBN1 UBR4 UCHL5 UCP3 UFSP2 UGCG UGP2 UNC13A UNC45A UPF1 UPP1 UQCR10 URM1 USF2 USP1 USP12 USP18 USP22 USP25 USP47 USP49 USP8 VAC14 VANGL1 VAPA VAT1 VAV1 VBP1 VCL VDAC1 VEZF1 VGF VGLL4 VHL VIM VIP VIPAS39 VOPP1 VPS11 VPS28 VPS4B VPS53 VRK1 VSIG10 VWF WAPL WASF1 WASHC4 WASL WBP2 WDFY3 WDR1 WDR26 WDR43 WDR44 WDR45B WDR6 WDR70 WDR82 WDTC1 WHR1 WIPI1 WIPI2 WNT5A WNT6 WRN WSB1 WSB2 WWC3 WWP2 XPNPEP2 XPO1 XPOT XRCC5 YAF2 YARS1 YBX3 YIF1A YIPF4 YLPM1 YRDC YTHDF2 YWHAE ZBED1 ZBED2 ZBTB14 ZBTB22 ZBTB24 ZBTB39 ZBTB5 ZC2HC1A ZC3H13 ZC3H14 ZC3H3 ZC3H4 ZC4H2 ZDHHC24 ZDHHC4 ZDHHC6 ZDHHC7 ZEB1 ZEB2 ZFAND6 ZFC3H1 ZFPL1 ZFX ZHX2 ZKSCAN3 ZKSCAN8 ZMIZ1 ZMIZ2 ZMPSTE24 ZMYM4 ZNF10 ZNF146 ZNF154 ZNF174 ZNF175 ZNF180 ZNF215 ZNF22 ZNF227 ZNF232 ZNF253 ZNF254 ZNF263 ZNF264 ZNF280D ZNF302 ZNF432 ZNF440 ZNF500 ZNF506 ZNF516 ZNF550 ZNF557 ZNF580 ZNF609 ZNF667 ZNF672 ZNF675 ZNF688 ZNF711 ZNF74 ZNF79 ZNF821 ZSCAN16 ZSCAN18 ZSCAN32 ZWINT
